Gene lists read by software from the paper's tables and supplementary files (Rummagene). Names were converted to human gene symbols, whatever the organism studied; row order is not kept.

Genes (2105): A2M ABAT ABCA7 ABCA8 ABCB1 ABCC9 ABHD17C ABHD3 ABHD4 ABLIM3 ABTB3 ACACB ACAD8 ACBD7 ACCS ACER2 ACKR3 ACTA1 ACTA2 ACTC1 ACTG2 ACTN2 ACTR3B ADA2 ADAM19 ADAM22 ADAM23 ADAMTS1 ADAMTS16 ADAMTS9 ADAMTSL1 ADAMTSL3 ADAP2 ADCK2 ADCY2 ADCY7 ADD2 ADGRA1 ADGRA2 ADGRB1 ADGRB2 ADGRB3 ADGRL4 ADGRV1 ADM2 ADORA1 ADORA2B ADRA1B ADSS1 AFDN AFF2 AFF3 AFG2A AHI1 AHR AIM2 AIRIM AJAP1 AK1 AK4 AK5 AK7 AKAP1 AKAP3 AKAP6 AKAP7 ALCAM ALDH1B1 ALDH1L2 ALDH3A2 ALG10B ALKBH3 ALKBH4 ALOX5 ALOX5AP ALPK3 ALS2CL AMACR AMER2 AMH AMIGO1 AMOT AMT AMY2B ANGPTL4 ANK1 ANKEF1 ANKH ANKRD13B ANKRD23 ANKRD34A ANKRD44 ANKRD6 ANKRD63 ANO4 ANO9 ANOS1 ANTKMT ANXA4 AP3B2 APBB2 APC2 APLN APOL2 APOL6 APOLD1 AQP1 ARC ARFGAP1 ARHGAP18 ARHGAP19 ARHGAP31 ARHGAP33 ARHGDIB ARHGEF19 ARHGEF25 ARHGEF26 ARHGEF39 ARHGEF4 ARID3A ARK2C ARL17A ARL4A ARL4C ARRB2 ARRDC4 ARSA ARSD ARSI ARSJ ARX ASB13 ASCL1 ASF1B ASGR1 ASIC1 ASNS ASPNAT ASRGL1 ASTN1 ATAD2 ATG10 ATG16L2 ATP10A ATP1A3 ATP1B1 ATP1B2 ATP5F1C ATP6V0E2 ATP6V1G2 ATP8A1 ATP8A2 ATP8B1 ATXN7L1 AUNIP B3GALT2 B3GALT5 B3GALT9 B3GAT1 B9D1 B9D2 BAALC BCHE BCL11A BCL2 BCL2L11 BCL9L BCR BDNF BEND5 BEND6 BEX5 BGN BHLHE40 BICC1 BICDL1 BLACAT1 BLM BMAL1 BMF BMP1 BMP2 BMP8B BNC2 BRCA1 BRCA2 BRIP1 BRME1 BRSK2 BSN BST1 BTBD8 BTN3A2 BUB1 C11orf71 C15orf40 C16orf95 C18orf54 C19orf44 C1R C1RL C1orf21 C1orf216 C1orf226 C21orf58 C2CD4C C2orf72 C3orf52 C3orf70 C5 C5orf46 C6orf118 C6orf132 C6orf141 C9orf40 CA14 CA2 CA8 CABLES1 CABLES2 CABP7 CACNA2D1 CACNA2D2 CACNB4 CACNG4 CADM2 CADPS CALB1 CALCR CALHM5 CALM1 CALU CAMK4 CAMKMT CAMKV CAPS2 CARD11 CARMIL1 CARMIL3 CASP8 CASTOR2 CBARP CBFA2T3 CBS CBX2 CBX7 CCDC13 CCDC136 CCDC146 CCDC152 CCDC157 CCDC160 CCDC177 CCDC181 CCDC184 CCDC191 CCDC3 CCDC30 CCDC32 CCDC34 CCDC40 CCDC69 CCDC74B CCDC80 CCDC88B CCDC88C CCNA1 CCND1 CCPG1 CCZ1B CD2AP CD44 CD47 CD59 CD83 CD93 CDADC1 CDC14A CDC25A CDC42EP1 CDC42EP3 CDC42EP5 CDC45 CDC6 CDC7 CDCA5 CDH11 CDH13 CDH20 CDH23 CDH7 CDHR3 CDK10 CDK11A CDK5R1 CDK5R2 CDKN1C CDKN2B CDO1 CDR2 CDT1 CEBPB CELF3 CELF4 CELF5 CELSR2 CENATAC CEND1 CENPA CENPI CENPK CENPM CENPQ CENPV CENPW CENPX CEP131 CEP15 CEP162 CEP43 CEP78 CERCAM CERS4 CES1 CFAP20DC CFAP263 CFAP298-TCP10L CFAP300 CFAP36 CFAP418 CFAP70 CFAP91 CFAP92 CHAC1 CHAC2 CHAF1A CHD1 CHD7 CHDH CHGB CHIC2 CHL1 CHN1 CHODL CHRM3 CHRNA3 CHRNA7 CHRNA9 CHRNB2 CHRNB4 CHST8 CHSY3 CHTF18 CIMAP3 CIP2A CISD3 CKAP2L CKB CLBA1 CLCF1 CLCN5 CLDN23 CLDN6 CLEC18C CLGN CLMN CLSPN CLSTN2 CLTCL1 CLU CLVS1 CLVS2 CLXN CLYBL CNIH2 CNKSR2 CNN1 CNR1 CNTN2 CNTN3 CNTN4 CNTN5 CNTN6 CNTNAP2 COBL COCH COL18A1 COL1A1 COL24A1 COL25A1 COL3A1 COL4A1 COL4A2 COL5A1 COL5A2 COL8A1 COL9A1 COL9A2 COL9A3 COLEC12 COMT COQ2 CORO2A CP CPE CPEB1 CPEB3 CPLX2 CPM CPNE1 CPQ CPS1 CPT1A CPT1C CRABP1 CRACR2A CRB1 CREB3L1 CREB3L2 CREB3L4 CRIP1 CROCC CROT CRYAB CRYBG2 CRYBG3 CRYZ CSMD2 CSPG4 CSRNP3 CTH CTNNA2 CTNNA3 CTNND2 CTSB CTSC CTSH CTSV CTTNBP2 CTXN1 CUX2 CXADR CXCL5 CXCR4 CXXC4 CYB5R2 CYP1B1 CYP4V2 CYP7B1 CYRIA CYTH1 D2HGDH DAAM1 DAB1 DAB2 DACH1 DACT1 DCBLD1 DCBLD2 DCC DCHS2 DCX DDIAS DDR2 DDX11 DEK DENND1A DENND6B DEPDC1B DEPP1 DERL3 DGCR6 DHFR DHRS13 DIO2 DIO3 DIPK1A DIPK2A DIRAS2 DISC1 DISP2 DKK2 DLC1 DLG2 DLGAP3 DLK1 DLL1 DLL3 DLX1 DMD DMRTA1 DMRTA2 DNAAF11 DNAH6 DNAJC1 DNAJC15 DNALI1 DNASE1L1 DNASE2 DNER DNMBP DNMT1 DOC2A DOCK10 DOCK9 DOK5 DPF1 DPP10 DPP6 DPYSL2 DPYSL5 DRAXIN DRC3 DRD4 DSC3 DSCC1 DSG2 DSN1 DSP DSTN DTL DTX1 DTX4 DUSP15 DUSP22 DUSP26 DYNC1I1 DYNC2I2 DYNLT2B DYRK3 DYSF E2F1 E2F2 E2F7 E2F8 EBF3 ECE1 ECM1 EDA EDEM2 EDIL3 EDN1 EDNRB EEPD1 EFEMP1 EFHC1 EFHD1 EFNA1 EGR2 EGR3 EHD2 EIF4EBP1 ELAPOR1 ELAVL2 ELAVL3 ELAVL4 ELF3 ELF4 ELK3 ELN ELOVL1 ELOVL6 EME1 EMID1 EMILIN2 EMILIN3 EML6 EMP1 EMX2 ENHO ENKD1 ENOSF1 ENOX1 ENPP2 EOGT EPAS1 EPB41 EPCIP EPHA3 EPHA7 EPHB1 EPHB3 EPHX1 EPS8L2 ERAP2 ERBB4 ERCC6L ERMP1 ESAM ESCO2 ESM1 ESPL1 ETV1 ETV4 EXD3 EXO1 EXOC2 EXOSC3 EXT1 EYA2 F10 F2RL1 F8A1 FAAH FABP7 FAM107A FAM107B FAM110A FAM111B FAM114A1 FAM117A FAM124A FAM135A FAM149A FAM167A FAM177A1 FAM181A FAM184A FAM222A FAM81A FAM86B1 FAM89A FANCA FANCB FANCD2 FANCG FANCI FANCM FAT4 FAXC FBF1 FBLIM1 FBLN2 FBLN7 FBN1 FBN3 FBXO16 FBXO27 FBXW10B FBXW9 FCHO1 FDXR FEN1 FEZF1 FGD4 FGF1 FGF12 FGF13 FGFBP3 FGFR3 FHDC1 FHIP1A FHL2 FHL3 FILIP1 FILIP1L FLNB FLRT2 FLRT3 FLT4 FLYWCH1 FMN2 FN1 FNDC1 FNDC3B FNDC5 FNDC9 FOXC2 FOXG1 FOXJ1 FOXL1 FOXP1 FOXP2 FPGT FRAS1 FREM2 FRMD3 FRMD6 FRMPD3 FSD1L FSIP2 FSTL3 FURIN FUT8 FUT9 FUZ FXYD5 FZD3 FZD6 FZD7 FZD8 GAA GABRA3 GABRE GAD1 GADD45B GADD45G GAL3ST3 GALNT10 GALNT16 GALNT18 GAMT GAP43 GAREM2 GARNL3 GARS1 GAS6 GASK1B GATD3 GATM GCC2 GCHFR GCNT1 GCNT2 GDAP1 GDF5 GDF6 GDNF GGCT GGH GHR GINS1 GINS2 GINS3 GINS4 GK GLB1L2 GLB1L3 GLDC GLI3 GLIPR2 GLRX GMNN GNAO1 GNB1L GNG2 GNG4 GNG5B GNG7 GOLGA6L4 GOLGA6L9 GOLGA8H GOLGA8K GPC6 GPM6A GPM6B GPR153 GPR155 GPR162 GPR19 GPR3 GPR50 GPR63 GPR85 GPRC5B GPRC5C GPRIN1 GPRIN2 GPSM3 GRAMD1C GREB1 GREM1 GRIA1 GRIA2 GRIA4 GRIK2 GRIK4 GRIK5 GRIN2A GRIN2B GRIP2 GRM3 GSE1 GSTM3 GSTM4 GSTT2B GTF2H5 GTSE1 GVQW3 GXYLT2 GYG1 GYG2 H1-10 H2AC25 H2AX H4C14 HAP1 HAPLN3 HAS3 HASPIN HAT1 HAUS5 HAUS8 HBEGF HCN2 HCN3 HDHD3 HELLS HERPUD1 HES5 HES6 HEXIM2 HEY1 HEYL HGSNAT HHIPL1 HID1 HIF3A HILPDA HIP1 HIRIP3 HKDC1 HLA-C HLA-DPA1 HLA-DPB1 HMCN1 HMGA2 HMGN5 HOGA1 HRK HROB HSD11B1L HSDL2 HSPA14 HSPA2 HSPA4L HSPB8 HTR1B HVCN1 HYDIN ICA1L ICAM3 ID2 ID4 IFITM2 IFITM3 IFT81 IGDCC3 IGF2 IGFBP4 IGFBP7 IGLON5 IGSF11 IGSF9 IKZF2 IL11 IL13RA2 IL17RB IL18 IL1A IL32 ILDR2 INA INHBA INPP5F INSM1 IP6K3 IQCC IQCK IRF2 IRS1 IRS2 IRS4 ISLR2 ISOC1 ISY1-RAB43 ITGA1 ITGA11 ITGA2 ITGA3 ITGA5 ITGAV ITGB1 ITGB3 ITGB3BP ITGB8 ITIH5 ITPK1 ITPR1 ITPR2 JAG1 JCAD JMJD7-PLA2G4B JPH2 JUNB JUP KANK1 KATNAL2 KBTBD4 KCNA2 KCNAB1 KCNAB2 KCNAB3 KCNB1 KCNC1 KCNC4 KCNF1 KCNG1 KCNH2 KCNH5 KCNH8 KCNJ4 KCNJ8 KCNK10 KCNK2 KCNMA1 KCNMB1 KCNN1 KCNN3 KCNQ2 KCNQ4 KDM4D KHDRBS2 KHDRBS3 KHK KIAA1217 KIF15 KIF18B KIF21A KIF21B KIF24 KIF26A KIF5A KIN KITLG KLF9 KLHDC8A KLHDC9 KLHL14 KLHL25 KLHL35 KLHL5 KNDC1 KNTC1 KRT18 KRT8 L3HYPDH LACC1 LAG3 LAMA4 LAMA5 LAMB1 LAMP3 LDB3 LEF1 LEPR LFNG LGALS3BP LGI2 LGR4 LHPP LHX2 LHX9 LIAS LIF LIFR LIG1 LIMCH1 LIMS1 LIMS2 LIN7A LINGO1 LIPH LIX1 LMBRD2 LMCD1 LMNB1 LMO2 LMO3 LMO7 LONRF2 LOX LOXL1 LPAR1 LPCAT2 LPP LRFN1 LRIG3 LRP2 LRP3 LRRC4 LRRC45 LRRC49 LRRC4B LRRC55 LRRC61 LRRC7 LRRC75A LRRC8E LRRIQ1 LRRN3 LRRTM2 LSM4 LTBP2 LUM LUZP2 LY6H LYNX1 LYPD6 MACROD2 MAF MAGI1 MAL2 MAML3 MAN1A2 MAN1C1 MANEAL MANSC1 MAOA MAOB MAP2K6 MAP3K7CL MAP6 MAP7 MAPK10 MAPK15 MAPK4 MAPK8IP1 MAPK8IP2 MAPT MARCHF1 MARK1 MAST1 MASTL MBNL3 MBP MCAM MCC MCF2 MCHR1 MCM10 MCM2 MCM3 MCM4 MCM6 MCM7 MCM8 MCTP1 MDGA1 MDGA2 MDH1B MDP1 MEF2C MEF2D MEGF6 MEIOC MEIS1 MERTK MET METRN METTL24 MFAP2 MFAP5 MFGE8 MGAT4A MGME1 MGMT MGST1 MGST2 MICAL1 MICAL2 MICB MID2 MINDY4 MIS18A MISO1 MKI67 MLLT10 MMP10 MMP14 MMP16 MMP17 MMP2 MMP7 MMRN1 MMS22L MOB3B MOK MORN1 MORN4 MPI MPND MPP1 MPPED2 MPV17L MRAP2 MRI1 MROH8 MRPL57 MSANTD7 MSH2 MSH5 MSI1 MSRB2 MSX2 MT2A MTARC1 MTFR2 MTHFD2 MTHFD2L MTHFS MTMR7 MTSS1 MTTP MTUS1 MUC3A MX1 MXD1 MXRA8 MYADM MYB MYBL2 MYC MYCN MYH9 MYLIP MYLK MYO15B MYO16 MYO1C MYOF MYRF MYT1 MZT2B NAA16 NAMPT NASP NAV3 NBPF11 NBPF19 NBPF3 NBPF8 NCALD NCAM1 NCAM2 NCAN NCAPG NCAPH NCOA7 NCR3LG1 NDRG1 NDRG2 NDST4 NECAB2 NECTIN1 NEFH NEFM NEK11 NEK4 NELL2 NEMP1 NETO1 NEURL1 NEXMIF NEXN NFASC NFATC2 NFE2L3 NFIA NGF NGFR NHLH1 NHLH2 NID2 NIPAL3 NIPAL4 NIPSNAP3B NKAIN3 NKAIN4 NLGN3 NLRC5 NLRP1 NLRP2 NLRX1 NME5 NMNAT2 NMU NNAT NOL4 NOMO2 NOMO3 NOS1AP NOS2 NOTCH2NLA NOTCH2NLC NOVA1 NOVA2 NOX4 NPAS3 NPHP4 NPIPB4 NPIPB7 NPL NPPB NPTN NPTX1 NPTX2 NPY2R NQO2 NR2E1 NR2F1 NR2F2 NR3C2 NR4A1 NRARP NRCAM NRGN NRXN1 NRXN2 NSG2 NSMCE4A NSUN6 NSUN7 NTM NTN4 NTNG1 NTNG2 NTRK2 NTRK3 NUDT1 NUDT13 NUDT17 NUDT7 NUP210 NUP62CL NUSAP1 NUTM2A NXPH2 NYAP1 OARD1 OAS3 OBSL1 OCSTAMP ODAD4 ODC1 OGFRL1 OIP5 OLFM1 OLFM2 OLFML2A OLFML2B ONECUT2 ORC1 ORC6 OSBP2 OSBPL10 OSBPL3 OSMR OTOGL OTUD1 OTX2 OXGR1 OXTR P2RX3 P2RY1 P3H3 P4HA1 P4HA2 PABIR3 PAIP2B PAK5 PALD1 PALM3 PALMD PAPPA PAPSS2 PAQR5 PARD6A PARM1 PARP1 PASK PAX6 PAXBP1 PBK PCBP3 PCDH10 PCDH11X PCDH11Y PCDH17 PCDH18 PCDHA10 PCDHA11 PCDHA3 PCDHA7 PCDHB10 PCDHB12 PCDHB16 PCDHB2 PCDHB3 PCDHB5 PCDHGA10 PCDHGA11 PCDHGB4 PCDHGB6 PCK2 PCLAF PCLO PCNA PCSK2 PCYT1B PDE1B PDE3A PDE4B PDE5A PDE7A PDGFA PDGFC PDGFRB PDIA5 PDK3 PDLIM2 PDLIM3 PDZD2 PDZD4 PDZRN3 PEAR1 PEG10 PELO PEX5L PFKFB4 PFKP PGAP1 PGGHG PGPEP1 PHACTR1 PHACTR3 PHF21B PHGDH PHLDA2 PHLDB2 PHLPP1 PHOSPHO2 PHYH PHYHIPL PI15 PIERCE1 PIEZO1 PIF1 PIGP PIK3AP1 PIK3C2B PIK3IP1 PIM1 PIMREG PIP4K2A PIPOX PKDCC PKIA PKMYT1 PKNOX2 PLA2G3 PLAAT3 PLAGL1 PLBD2 PLCB2 PLCE1 PLCH1 PLCL1 PLCL2 PLD1 PLEKHA6 PLEKHA7 PLEKHB1 PLEKHG1 PLEKHG4B PLEKHG6 PLIN4 PLOD1 PLP1 PLP2 PLPP3 PLPP4 PLXNA2 PMP22 PNCK PNMA2 PNMA8C PODXL POLA1 POLA2 POLD1 POLD3 POLE POLQ POMZP3 POU2F2 POU3F2 POU3F3 POU3F4 PPARA PPARGC1A PPIC PPIH PPM1D PPM1E PPP1R13L PPP1R14C PPP1R15A PPP1R16B PPP1R1A PPP1R3C PPP3CC PRDM16 PRELID2 PREX2 PRICKLE1 PRICKLE2 PRIMA1 PRKAA2 PRKAR2B PRMT2IP PROCR PROX1 PRR36 PRR7 PRRG3 PRRX1 PSAT1 PSD PSPH PSRC1 PSTPIP2 PTBP2 PTCH2 PTER PTHLH PTK7 PTPRB PTPRK PTPRN PTPRN2 PTPRO PTPRS PTPRZ1 PTX3 PWP2 PWWP3B PXDN PYCR1 PYGB PYGL QDPR QNG1 QPCT QSOX1 RAB11FIP4 RAB11FIP5 RAB20 RAB27B RAB36 RAB39A RAB3A RAB3B RAB3C RAB3IL1 RAB7B RAB8B RAB9A RAD51 RAD51AP1 RAD51B RAD54L RAD9A RADIL RADX RALGAPA2 RALGPS1 RANBP2 RAPGEF5 RASAL2 RASGEF1B RASGRP1 RASGRP2 RASL12 RASSF2 RASSF4 RB1 RBFA RBL1 RBM15 RBM24 RBMS1 RBMS3 RCBTB2 RCOR2 RDH13 RECK RECQL4 REEP1 RELT REM2 REPS2 REXO5 RFC3 RFC4 RFC5 RFX2 RFX3 RFX4 RFXAP RGL1 RGMA RGPD1 RGPD2 RGPD6 RGS14 RGS16 RGS5 RGS8 RHBDL3 RHOJ RHPN1 RIC3 RIDA RIMBP2 RIMKLA RIMS1 RIMS4 RIN1 RIN3 RIPOR2 RIPOR3 RMI1 RNASEH2A RNASEH2C RND1 RND2 RNF144B RNF166 RNF175 RNF19A RNF208 RNFT2 ROBO2 ROBO3 ROR2 RPA2 RPA3 RPP25L RPRM RPS6KA4 RPS6KL1 RRBP1 RRM2 RSPO2 RTN1 RTN4IP1 RUMY3 RUNDC3A RUNX1 RUNX1T1 RUNX2 RUSC2 RYR2 S100A11 S100A16 S100A2 S100A3 S100A6 S1PR1 S1PR3 SAAL1 SALL1 SALL2 SALL3 SALL4 SAMD12 SAMHD1 SAP30 SAPCD2 SARM1 SARS1 SASS6 SATB1 SBK1 SBK2 SC5D SCD5 SCG3 SCHIP1 SCML1 SCML2 SCN2A SCN3B SCN8A SCN9A SCRT1 SCRT2 SCUBE1 SCUBE2 SEC24D SELENBP1 SEMA3E SEMA4A SEMA5A SEMA5B SEMA6A SEMA6B SEMA6D SEPTIN10 SEPTIN3 SEPTIN4 SEPTIN6 SERINC2 SERINC5 SERP2 SERPINB6 SERPINE1 SERPING1 SERPINH1 SETBP1 SETD7 SEZ6 SEZ6L SFI1 SFMBT2 SFRP2 SFXN2 SGCD SGCE SGMS2 SGPP2 SH2D3C SH3BGR SH3BP5 SH3GL2 SH3PXD2A SH3RF3 SHANK2 SHC3 SHC4 SHFL SHH SHISA2 SHISA6 SHISAL1 SHMT2 SIM2 SIPA1L1 SIRPA SIRT5 SIVA1 SIX3 SKA3 SKP2 SLAIN1 SLC12A2 SLC13A3 SLC15A4 SLC16A10 SLC16A2 SLC16A3 SLC17A9 SLC18B1 SLC19A1 SLC19A2 SLC1A2 SLC1A3 SLC1A4 SLC1A5 SLC1A6 SLC22A23 SLC27A3 SLC29A1 SLC29A2 SLC2A8 SLC34A2 SLC35D2 SLC35F2 SLC37A4 SLC38A4 SLC38A6 SLC39A14 SLC41A2 SLC43A2 SLC44A3 SLC44A5 SLC46A3 SLC4A11 SLC4A4 SLC4A8 SLC5A3 SLC66A3 SLC6A9 SLC7A1 SLC7A11 SLC7A5 SLC9A5 SLC9A7 SLCO5A1 SLF1 SLFN5 SLIT1 SLITRK2 SLITRK5 SLITRK6 SMAD7 SMAD9 SMC2 SMC4 SMCO4 SMIM14 SMN1 SMOC1 SNAI2 SNAP25 SNAP91 SNN SNTB1 SOBP SORBS1 SORCS1 SORCS2 SOST SOWAHC SOX1 SOX2 SOX21 SOX3 SOX5 SOX6 SOX8 SP100 SP110 SP8 SPA17 SPACA9 SPAG16 SPATA13 SPATA24 SPATA6 SPATA7 SPC24 SPIN4 SPIRE2 SPOCD1 SPOCK1 SPOCK2 SPON1 SPSB1 SPSB4 SPTBN5 SPX SQSTM1 SRCAP SRCIN1 SRD5A3 SRGAP2B SRGAP3 SRR SRRM4 SRXN1 SSBP4 SSC5D SSH3 SST SSTR2 SSX2IP ST18 ST3GAL5 ST8SIA1 ST8SIA3 ST8SIA4 STAC STARD10 STARD5 STAT6 STBD1 STC2 STEAP3 STING1 STK32A STK38L STMN2 STMN4 STOX1 STOX2 STRA6 STXBP6 STYXL1 SULT1C4 SUMF1 SUN2 SUSD2 SVIP SWAP70 SYBU SYNC SYNE2 SYNGR3 SYNJ1 SYNM SYNPO SYP SYPL2 SYT10 SYT13 SYT2 SYT4 SYT5 SYT7 SYT9 SYTL1 TACC1 TACC3 TAF3 TAGLN2 TAGLN3 TAP2 TBC1D2B TCEAL2 TCEAL5 TCN2 TCP11L2 TCTN2 TEDC1 TEKT2 TEN1 TENM2 TENM3 TES TEX15 TFAP2C TFPI TGFB1 TGFB1I1 TGFB2 TGFB3 TGFBI TGFBR3 TGM2 TH THAP10 THBD THBS1 THBS2 THBS3 THBS4 THNSL2 THOC1 THSD1 THSD7A THTPA TIFA TIMELESS TINCR TIPARP TK1 TLCD3B TLE1 TLE5 TLL1 TLN2 TLR4 TLR6 TMEFF2 TMEM100 TMEM106C TMEM107 TMEM121B TMEM132B TMEM132D TMEM132E TMEM150C TMEM151B TMEM154 TMEM158 TMEM178A TMEM198 TMEM253 TMEM255A TMEM35A TMEM38B TMEM45A TMEM47 TMEM63C TMEM71 TMEM74B TMEM80 TMEM81 TMEM92 TMSB15A TMTC2 TNC TNFAIP8 TNFRSF13C TNFRSF21 TNN TNS1 TNS2 TOB1 TONSL TOR4A TOX2 TOX3 TP53I11 TPD52L1 TPPP3 TPST2 TRABD2B TRAF3IP2 TRAIP TRAPPC9 TRDMT1 TRH TRIB1 TRIB2 TRIB3 TRIL TRIM17 TRIM45 TRIM55 TRIM58 TRIM6 TRIM69 TRIM71 TRIM9 TRMT61B TRMT9B TROAP TRPC3 TRPV1 TRPV3 TSGA10 TSHZ2 TSNAXIP1 TSPAN11 TSPAN15 TSPAN18 TSPAN33 TSPAN7 TSPAN9 TSPO TSPYL5 TTBK1 TTC21A TTC32 TTC39B TTN TTYH1 TUB TUBB4A TUNAR TYMS TYRO3 TYW1B TYW3 UAP1L1 UBASH3B UBE2L6 UBE2QL1 UBXN2B UCHL1 UCK1 UCN2 UGCG UGT8 UHRF1 ULBP3 ULK4 UNC13A UNC5B UNG USP44 USP49 UST VAMP8 VASN VAT1L VCAM1 VEGFA VEPH1 VGF VKORC1 VLDLR VSTM2L VTCN1 VXN WARS1 WDHD1 WDR17 WDR41 WDR45 WDR53 WDR54 WDR76 WDR86 WDR90 WNK3 WNT2B WNT3A WNT5A WNT7A WNT7B WRAP53 WSCD1 XKR4 XKR7 XPR1 XRCC2 XRRA1 XYLT1 YPEL2 YTHDF1 ZBBX ZBED3 ZBTB12 ZBTB16 ZBTB18 ZBTB8B ZC3H12C ZC3HAV1L ZCCHC12 ZDBF2 ZDHHC11B ZFHX4 ZFP14 ZFP2 ZFP69 ZFP82 ZGRF1 ZIC1 ZIC2 ZIC5 ZIK1 ZNF100 ZNF107 ZNF114 ZNF117 ZNF138 ZNF14 ZNF141 ZNF177 ZNF214 ZNF215 ZNF219 ZNF232 ZNF253 ZNF266 ZNF280B ZNF311 ZNF32 ZNF324B ZNF354C ZNF365 ZNF367 ZNF37A ZNF382 ZNF385A ZNF385C ZNF385D ZNF415 ZNF429 ZNF431 ZNF439 ZNF44 ZNF468 ZNF469 ZNF491 ZNF493 ZNF501 ZNF502 ZNF503 ZNF519 ZNF525 ZNF528 ZNF530 ZNF551 ZNF554 ZNF559 ZNF560 ZNF568 ZNF582 ZNF584 ZNF597 ZNF605 ZNF607 ZNF620 ZNF66 ZNF675 ZNF678 ZNF680 ZNF681 ZNF682 ZNF684 ZNF700 ZNF713 ZNF717 ZNF724 ZNF726 ZNF730 ZNF736 ZNF738 ZNF774 ZNF835 ZNF850 ZNF880 ZNF891 ZNF90 ZNF93 ZNG1E ZSCAN16 ZSCAN18 ZSCAN30 ZWINT
Column: jciinsight-10-194445-s136.xls-Supplemental_Table_6-Gene_name

Genes (28): ALDH1L2 ANGPTL4 BIRC3 C1D CD274 CDKN2B CRISPLD2 CXCL12 DIMT1 DNAAF4 EPAS1 GATA6 HSD17B8 LRRC75A MFAP3L NRP1 PDGFA PLD1 RBMS3 RDH5 RELN SLC41A2 SP100 SPOCD1 SPRN UGT8 VILL ZNF235
Column: jciinsight-10-194445-s138.xls-gene_list_48DEGs_WT_T4_vs_WT-Gene_ID; jciinsight-10-194445-s138.xls-gene_list_48DEGs_WT_T4_vs_WT-Gene_name

Paper: PMC12513484 (part 3 of 3)
